Source: Rummagene, which extracts columns of genes from supplementary tables. Genes are given as human symbols even where the study used another organism, and not in the table's order.

Genes (6): SOX2, GAPDH, NANOG, DDX4, POU5F1, DAZL
Column: ab-25-0192.nxml-Table_1-Gene

Paper: PMC12580769
